Paper: PMC12126716
Gene lists read by software from the paper's tables and supplementary files (Rummagene). Names were converted to human gene symbols, whatever the organism studied; row order is not kept.

Column: mmc1.docx-2-Target
Genes (12): ACSL4, FTH1, GPX4, LPCAT3, NR0B1, NR0B2, NR2C2, NR5A1, PTGS2, SLC3A2, SLC7A11, STAR
